Paper: PMC10540565 (part 3 of 3)
Gene lists read by software from the paper's tables and supplementary files (Rummagene). Names were converted to human gene symbols, whatever the organism studied; row order is not kept.

Column: NIHMS1928233-supplement-2.xlsx-S1C_5UTR_Mutations_Filtered-Gene
Caption: space, using read cutoffs according to the sequencing depth of each dataset (Figure S1A; **Table S1**)
Genes (2376): KRT23, SLC4A3, YIPF6, CTCFL, ZNF10, PRCP, SOX15, GRK1, THSD7B, ZFYVE27, GINS4, AMPH, MYRIP, GPR171, CLRN3, RARS2, SHOX, XKR4, GPR107, TRMT1L, PLPP3, FABP7, NSRP1, NAA10, AP3M1, RRAGB, PHB2, KCNK9, ASPRV1, TRMT9B, DNHD1, KRT9, SLC7A7, TSFM, PLAC8L1, CSKMT, GTSF1L, HP, SCLT1, CCDC17, ELFN2, MEMO1, ZKSCAN1, C21orf58, C2orf81, RNASEH1, PDCD1LG2, TBX20, PSPC1, SIPA1L1, S100A12, MPPED1, CBLN2, UMODL1, DCAKD, USP50, ZNF117, ERVV-2, SPN, GARIN2, RMND1, ZNF148, FAM180B, SOX6, ZNF281, TMEM170B, ERBB4, PBDC1, ABHD2, GFI1B, TP63, CRISP1, CDK16, GRHL3, NYAP1, CD1E, CCDC73, TIRAP, LPAR4, PRAMEF1, ACOT7, PLXNA4, PHYKPL, PLAGL2, HTR2B, LAIR1, PDZRN3, LMOD3, SERPINA10, SIX1, LRRC3B, FLCN, ATAD2B, LMO2, FAM133A, PGLYRP3, MECOM, RGMA, ITSN2, OR11H7, ACTA2, GUCY1A1, FBXO41, PQBP1, GABRA6, CAMTA1, IFT57, PLEKHA8, TFPI, GLB1L, CAMK2G, ZNF425, UBB, IFTAP, SLC41A3, ZNF385B, CYB561D1, IGF1, HTRA3, GUCA1A, ZNF552, HHIP, ODC1, CHD8, RPL12, CA10, SRSF11, KANK3, DDX56, AGPAT2, VPS33A, C12orf76, TRIM37, ZNF23, USP27X, ING1, VWCE, ZP2, SAMD14, TRIM36, DCLRE1C, VWA5B1, PTRH2, ZFAND2A, GRAP2, PLA2G6, ZNF521, VSIG4, FCGRT, NR2F1, DDR2, SLC17A6, ANAPC13, TMC7, PAK3, C2orf80, GABRA2, LOXHD1, BBS12, CCDC126, VASH2, BBOX1, PGLYRP4, NIF3L1, GALNT4, HOXB8, MAGEA4, BPI, DOK5, PITRM1, SLITRK6, BAMBI, PFKFB3, DAPK2, EIF4G1, ASCC2, DFFB, ZIM3, SHISAL2A, HTR6, HDAC4, ZNF875, OVCH1, TLDC2, CA14, TFAM, CLPTM1, SYPL2, NDUFB9, TRIM69, PDHX, ZNF503, FGF7, HNF4A, CRTC2, ZNF362, PRPF40B, SFTPA2, HERC3, NEDD1, ZNF264, ACTBL2, CXXC5, SLC5A7, CDC20B, KDM5C, EMC9, UGT1A4, RCAN1, SEMA6B, TSHZ1, VAX1, STK31, SLC25A23, MC4R, FOXJ2, ARHGAP45, SLC35A4, DRGX, NBPF15, UGCG, QTMAN, H2AC8, BDNF, SLC30A3, HOXD3, FIG4, DZIP1L, ZNF518B, DDX46, PDZD2, DCTN2, RASEF, MRPL38, LAT, ST8SIA6, CTBP2, B3GNT8, ZNF438, LRRTM1, FCHSD2, CHRDL2, TENT5D, CD63, SLC16A5, DBI, MKKS, PTPRA, CNTN2, DOCK5, CSGALNACT1, RUNX2, EMILIN1, RBFOX1, RABGEF1, LDLRAD4, ANAPC15, TRIM38, DCAF8L2, H2BC21, MAML2, RUVBL2, FBP1, LYNX1, ARHGEF12, CLIP4, LRRCC1, MAPK10, GML, ANKS1B, PNMA8B, HMGCS2, SLC39A11, TBX18, TRPS1, ZC3H14, ANKMY1, SLC7A9, LYRM1, SLC29A2, LRRC56, ZFP57, COL21A1, APEX1, TASOR2, GRIA2, TCEA2, PRR32, ZNF334, NUDT18, SH2D6, SEC14L2, SPACDR, TDRD12, RANGAP1, TEP1, RAX, LRTOMT, KIFC3, OPRM1, DMD, NR2C2, TLK1, ST3GAL6, SNU13, TCF4, KDM5D, PDE1B, ZNF621, ZNF562, RNF13, ERMAP, HTR2C, KAZALD1, CUTA, RAB15, RAB9B, CNTN6, PSORS1C1, CCDC57, CRACR2B, SCMH1, PDGFB, RGS14, ANKRD36B, SMARCA2, GMPPA, ZMYM3, VEGFB, LYPD1, SCNN1D, PTPN3, ANKRD54, LYZL4, SEMA4C, C1orf94, VAMP7, ADM5, METTL6, ZNF646, OR7A5, ATF7IP2, NOVA1, NLRP12, HLCS, IRAK3, ENTREP1, RBCK1, CAV1, EVC2, ABHD14B, CLCA1, PAX9, COMMD10, SOST, SLC24A3, RSPO3, SPAM1, HIC2, KIF2B, AP2S1, MUTYH, LSM1, CHRNA2, SCAPER, ZNF230, CERS2, MSANTD4, KBTBD4, DRC2, MINDY1, RD3, PTPRN, SHISAL1, CCNY, IRF3, CCT2, CTSH, ISL1, KIAA0825, TSEN34, ZNF529, ACSS3, KCNJ15, UBR5, A1CF, LRFN4, LTF, STS, PGGHG, TBC1D9, RPL18A, PCDHB2, LMO7, GPSM2, KRTAP8-1, REXO5, ZNF366, FBRS, LRRC4C, INTS15, NEMF, LRRC53, EFS, SLC25A47, USP14, ZNF41, CAPRIN2, ADAM22, SMIM15, VOPP1, TUBA4A, EVA1B, GOLGA7, SLC25A27, TAF1L, GALNT17, PLA2G12A, SNRPE, TRMT11, IGSF8, FANCC, FAM114A2, CD6, PDCD11, KCNMB3, MAP3K19, FBN3, PARP11, KLK14, ZBTB20, RDH16, PDK2, ADGRF1, PLXDC1, RXRG, ZNF577, PHF8, LIM2, MGARP, ZNF439, TVP23C, PHYHIP, ESR2, CCDC92, CELSR2, SNPH, ITGA2B, CHST5, OAZ2, ADAM29, PRRX1, SNRPC, ACOT6, ADAT1, ACVR1, TRERF1, SULT1A1, JAKMIP1, CLEC4E, PNPLA4, MS4A13, MFAP3, MAP1LC3B2, CHEK1, TES, HM13, MAML3, INPP5F, FRRS1, LGI1, CENPL, ZNF677, CPXM2, SCAND3, TMEM215, PIF1, BOLL, DNAH8, AKAP19, SPAG17, FOXO3, PTP4A2, SUCLA2, RSU1, SMIM33, SLC37A1, SLC19A1, TAX1BP1, DDX3X, CCT5, NRCAM, LRP6, USP40, AAMDC, CDKN1B, MEGF6, APBA2, BKGD, BEX3, MTUS1, MEI4, NSUN7, RPL9, ZNF559, PCMTD1, TAF1D, ELAVL2, GNG13, GAL3ST3, KRT1, MAGEF1, NBPF1, PPP2CB, PLEKHG7, ZNF77, C1orf52, GRM8, MMP16, MID1, GLUL, SPDYE4, PRPF4, NME7, SOX5, CREBBP, IL1RAPL1, EFHD1, RFX1, P2RY10, SLC44A5, LANCL1, KRTAP4-12, FGF13, EPHX1, HSH2D, BLOC1S6, SPRY3, CTNNB1, DUSP16, GABRB2, ARRDC2, PSME4, SNAP25, CLCN5, SERPINB13, NLGN1, TMCO1, KLHDC9, SLC26A1, LCE5A, ILDR2, ZNF418, WIZ, ZNF595, ETNPPL, CECR2, NPAT, REPS1, ZNF7, ARHGEF16, LDAF1, BEND3, WIPF1, PTPRG, CXXC1, POTEG, TRIL, INTS6, SP7, RBM46, ZFP69, RRN3, DLX5, ATAD3B, THRA, USF1, SULF2, KYAT1, ZNF311, ZNF707, WDR12, HSF2BP, HSP90AB1, SMCO1, TPM4, GPR35, FRYL, ECHDC2, NR1I3, LSM12, ATP2B4, RHOB, PRSS33, GPC2, BCS1L, CDH26, ZNF549, CD4, CHDH, VEGFC, SLC1A6, TRPM1, LPIN3, UCP1, TBX5, CCDC159, HPGD, ADCY5, LEUTX, NACA, IL1R1, RNF14, ZNF75A, NTNG2, COL1A2, TMEM59, SPATA6L, DNAJA1, GOLT1B, MRFAP1L1, HTR1A, RBMS3, ZFP36L1, KDM2B, ADAD1, LHFPL5, SAMM50, DUSP8, BRDT, ADGRE2, NFE2L3, RELN, HUS1, LDHAL6A, GALNT9, ASPH, OAZ1, SUCO, COL10A1, DCN, FAM9A, ANKRD28, C2CD4C, GNA14, MEIOC, FAM185A, CACNB3, M1AP, ST18, MED1, GABRA1, PORCN, HK1, PARVG, GIMAP8, GSPT1, NRG1, VWA5A, TAC3, SLC18A1, TMEM187, SH3BP2, ATXN1L, BIRC3, RAE1, GRHPR, PDE4D, COL8A2, MAFG, KDM5B, SGSH, DNMT3A, SLC10A4, APOL4, APLP2, CBX1, TRAM1, DPY19L1, CBX3, RGS8, SLC2A14, SHTN1, GOLM2, CCDC80, NUDT4, CIMIP1, CLEC9A, NHLRC4, CCDC174, TTYH2, ZSCAN31, H1-7, MTFR2, GHR, PRR5, TARS1, ANGPT1, ELMO1, RILPL2, GPR176, GALNT14, PPFIA4, TEX261, IRF7, ARL4A, RIC8B, MROH2B, RAB11FIP2, PXT1, NKX2-2, RGS6, RWDD3, UNC13D, LYSMD4, RASSF9, BCL7B, PPP2CA, ZDHHC5, TC2N, AKR1B10, TLE3, CDK12, TIGD7, SPRR4, ATOSA, TENT4A, PPP1R13L, NIPAL3, KCNJ6, MOSPD2, TSPAN3, LRRC25, NOAZFP, PHACTR3, PBX3, HK2, GJA1, KCNAB1, RHCG, RIPOR3, FDFT1, ALG9, TCF24, TRIM39, SLC12A6, PRELID2, RGS3, ADAM30, ZMYM2, SMARCD3, GIMAP7, RNF19A, GABRQ, PDE4C, RUFY3, GLIS2, PCNT, MYCBPAP, MAPK8, GSTP1, EIF4A2, ZCCHC18, AK8, BMPR1A, TP73, CLCC1, LRP1B, RTN4IP1, PROKR2, FHL3, PWWP2A, BRD1, DAZL, CDC14A, LPAR5, SPIN2A, CYB5R5, PPP2R2B, BTNL9, MPDU1, TOM1L1, PRKCZ, FGF1, MOB3A, DENND2B, RALYL, PLCD1, DMRT2, IL13, C5orf52, PEX5L, MAGEA10, APOBEC3D, AKAIN1, FAM209A, PWP1, PRAME, IREB2, IMPA1, MEN1, RCBTB2, TRMT61B, R3HCC1L, BICRAL, KLHL3, BSND, PCDHB16, ORMDL1, SCHIP1, LPXN, COMMD7, ZNF302, TEK, PCCA, NWD1, SDR16C5, EYA4, DSC3, ZNF512, GCNT3, SPIDR, TRPA1, SNRPD3, AGPAT1, USP53, TM7SF2, USP47, RPL19, DENND2A, C1orf21, EVA1A, KLF11, FAM163A, ZNF44, DZIP1, KLK12, TRIM50, CBX5, TOP1MT, FGD4, PPP2R2A, CRPPA, WDR37, CCL2, WIPF2, ELOVL5, LHX2, LARGE1, AMER3, SOX30, CXCR3, GRAMD1C, GRIA1, RRAS, ARFGEF2, ENG, TRIM2, NOLC1, PPM1L, PLEKHM3, TMF1, MFAP5, CABP5, NIPSNAP3B, LMO3, PPARGC1A, ZNF251, GSS, C2orf66, PTPMT1, ORC2, UNC5D, NEDD4, SPMIP4, ARSJ, LILRB2, RPS27A, MRPL43, CLTB, ORM1, DRD1, PIEZO1, ZNF765-ZNF761, GPR162, SPTSSB, TOMM6, OXNAD1, EDIL3, NOL8, MLH1, SLC22A17, EYA1, VPS18, ADRA2B, PITX2, FAM90A1, DCAF5, FCGR3A, HEMGN, SLC13A4, RAB10, RAB5B, PPFIBP2, ABCA5, JMJD6, GUF1, TBPL1, CCDC9, TBXAS1, SAFB, PTPN5, KMT2E, KRABD2, DDX5, INTS9, KRTAP17-1, MAPK7, MANEA, NLRC4, TCF7L2, EIF2AK2, TAFA4, LEF1, BCAR1, RHBDD2, WASL, RDH10, ESCO1, ZBTB18, ZNF513, TNFSF13B, CDC14C, P2RY6, TCF7, MARCHF3, MRPL13, CNTN4, ZNF436, CCNH, NELL2, NETO1, SUMO2, CBLN1, KLHDC8A, ADAMTS6, NPY5R, TPI1, GNAL, SHD, FGFR2, GALNT2, SCP2, CD8A, CSF3R, AKT1, SEMA6D, TRPV1, RBM24, LYZL2, PRMT7, GRB10, HEXIM2, PMS2, CCNL2, ICOS, ETV1, CDH22, ANKRD50, FBXO43, ANKRD46, ZNF165, AIG1, MDH1, TBC1D5, ZNF454, PHF3, SGMS2, NOP58, KDM4C, ZNF592, COPA, GBF1, IMMP1L, SEMA5A, EXTL1, POU4F2, CELA2A, CSGALNACT2, OR51T1, SLC7A8, GSG1L, LRFN5, CCL28, TP53I3, KCNH7, PHLDB2, UGP2, VCX3A, NACC1, SYNE1, IL11RA, ARHGAP21, KCND2, ZFP64, NLRP11, CLEC2A, FAM9B, NAT8, ZBED1, PSMC6, PCDHA13, ADAMTSL4, ELOVL1, XPOT, MEIS1, POLG, ZNF426, KLHL10, EDN3, IL25, GLYCTK, HRC, JAM2, DHRS2, ICA1L, PTK2B, FIBIN, GTF2F1, SNAP91, VPS26C, ROPN1L, AKT1S1, YTHDF3, SPOPL, MATK, TIGAR, CHSY3, COMT, UBE2L5, HES2, KLF8, ADCY6, ZC3H11D, VGLL4, AVL9, FGD2, SIX4, USP29, ECT2, NXPH1, CPT1C, TIGD3, SLCO2B1, PLEKHO2, EIF1, JARID2, ASB14, LAMTOR3, SMTN, BAG5, BTD, ST3GAL2, USP9Y, TMEM263, CCDC3, AADACL2, MRGPRX3, GPBP1L1, SERPINB8, RNF8, SCTR, ARPP21, CACNB2, LMAN1, HSD3B7, TEX13B, LMNTD2, TMEM132B, STARD3NL, CELSR1, CEP290, PCDH17, CLVS2, IRX2, SIGLEC1, STT3A, MAP7, SSTR2, CCNL1, GRIK4, P2RY2, APH1A, STEAP2, TFE3, PTPN20, SMIM35, MPHOSPH8, LARP7, CDK14, SATB1, ZNF248, DRC9, SNRPF, ATP5IF1, ZFHX3, ZKSCAN7, MTLN, PCDH7, MTCL3, NKRF, ATCAY, ZHX2, FBXL20, H1-1, DOCK3, PTPN6, TMEM108, LRRC8A, TWNK, USP6, LRRN4, PRSS37, MEST, PCGF5, AUTS2, UBQLN3, BEX5, MRPL35, IGF2, EBI3, MTF2, CILK1, ZNF555, WDR5, SMNDC1, GSDMD, PTPN21, SSX3, ENOX1, NDUFAF2, PPFIBP1, JUN, CASP12, SLC25A31, RUFY2, SLC25A25, GRK3, RIN2, BHLHE23, IL21R, ARHGAP6, GORASP1, VWDE, CAMKK2, PAQR5, CNMD, TTLL9, GNL2, FRMPD2, ZNF790, CD300A, CCDC33, PKNOX2, RASL10A, HCK, FOS, PTCD1, STK10, PSMC3IP, FBN1, PHF24, TRIB2, GDPD5, SPRY4, PRDM8, CDC7, MAP10, CXCL11, ADAT3, FBXO5, SAP30, KCNK10, PTPRS, TRIM48, PCID2, H2AX, PTK2, TASOR, HMGXB3, FOXA2, NUDCD1, MLLT10, SRP68, PFKP, PHPT1, KCNV1, GPR141, STBD1, EOMES, TRIM25, RAB11FIP3, CPNE5, NADK, IL2RA, TGIF2-RAB5IF, DCHS2, SCGN, LINGO2, UBA1, IRAG1, STOX1, ACTL10, GRM1, CKS2, IL4I1, DLGAP3, SESN1, SCYL2, NPY1R, TMEM9, MAD2L1BP, EFTUD2, GDF11, TCL1B, STYXL1, KIAA0408, EMP3, ANK3, IBTK, OR2L13, PNLIPRP3, ADCY2, RPS25, SYNDIG1, FANCL, NLRP14, NUFIP2, HOXB3, SYTL3, P2RX1, HOGA1, ANKRD10, OTP, SLITRK1, KCNN3, SNRPG, ECE1, TAF7, ZNF687, SPATA7, LDHA, SLC10A2, TMBIM1, KCNQ3, TMEM268, DDO, NHERF1, METTL13, DHRS4L2, TMEM132D, VPS13B, SUSD4, RPLP1, PCED1A, KRT80, MPP3, ST6GAL1, INSRR, GMPPB, KIF18A, PABPC4, EEF1D, RFESD, NGLY1, PDGFRA, ANKRD34C, USP44, SCARB1, CDON, HECTD4, MKX, AKR1A1, KRTAP19-1, SPATC1L, BOD1, RACGAP1, FBN2, HSPA1B, AFF2, KLF10, SMIM9, TAF2, F3, EID3, SCAMP3, TNNI1, RGPD3, NCEH1, TRMT1, MYC, EIF3D, THTPA, TMEM60, PRKCG, RAD51AP2, MYOCD, ADI1, PREB, HOXC4, TCP11, LRRC10, GALP, LAG3, LIN28A, ATP6V1C1, UBAP2, HGD, HORMAD1, KLK8, ZBTB38, CSTF1, KLHL12, CLEC18A, DEPDC7, SLC33A2, SERAC1, SLC8B1, SLITRK3, SFPQ, GSTA5, KCNH5, NFIB, NDST1, TRIM34, CCR7, SYCP1, GCSAML, NUBPL, DPP6, CASTOR2, SLC35F5, PTBP1, MAF, ADAMTS13, INPP5D, IFI6, LRRC34, TFIP11, ABCG2, DAW1, PDCD6, NAT10, FEZF2, MLC1, ST3GAL1, DPY19L3, PCDHA6, ANXA8, STC2, ORMDL3, CIMAP3, RUSC1, SLC25A26, USP37, CRIP2, RFC4, MFGE8, WDR74, DLAT, OR4F17, ZNF146, FREM1, LSP1, USP46, PIP5K1A, FRS2, AFG3L2, NUDT22, GSDMC, MCF2L2, HNRNPDL, SPACA3, DYNLRB1, TUT7, AVPR1A, GAD2, FGR, ZNF84, KLHL29, MRPL4, MKNK2, APLP1, UBE2T, RNF43, GSN, DYNC2H1, DMXL1, DCAF16, FLNC, ZNF275, ARID3A, ATP6V0A4, CLCN3, FAM174A, MEIOSIN, NPIPB11, SCN4A, OGFOD2, IL1A, STAT4, ZMAT4, POM121, POU2AF3, NUP62CL, RGS22, TRAF3IP2, SERINC2, RPS15, ELMO2, MAB21L2, GFRA1, COXFA4L2, OSBPL3, PPP1R8, C17orf67, TPRA1, FAM222B, MMRN1, BBS7, FAM177A1, TSEN2, EXD2, NHERF2, RNF26, GCNT1, SDHAF3, KLHL5, HAGHL, RAP1A, TDG, EXT1, ELF2, CLEC4C, FAM124B, HRH1, COLGALT2, PITPNM2, LDB1, CHRNB3, ZNF79, PSME3, RDH12, PNMA1, WDR49, KDF1, ATG101, HDIP1, CCT6B, ZFYVE28, BDKRB2, ARHGAP26, DPYSL3, OS9, PGD, ENO1, STK4, FAM20C, MMP8, RNF144A, SGCZ, PPCS, MASTL, NIPA2, TPCN1, FASTKD2, MME, KCNK5, LPAR1, HAVCR1, DNASE1L1, GPR153, FDPS, GLRB, FGFR3, ELAVL4, ZNF181, CNOT1, NDUFB11, SERPINB6, SLC43A2, BCAT2, TGFB3, ABHD5, EPDR1, ASCL1, ODAD1, CNOT10, LARP6, OPCML, RNF41, SLC14A2, SERPINI2, RRM1, FLRT3, SORBS2, NUDT12, TSLP, CA12, ADCY4, STYK1, BSG, NTM, ZNF487, MMS22L, LILRB3, THSD4, ZNF518A, GPR137, GTF2A1, TEX26, ARHGEF11, PFDN6, ZFAND5, ZBTB21, SLC5A8, HIPK2, NFATC4, PRDM13, SOX4, ADAMTS20, KCNA1, C2orf76, ASTN1, NEDD9, PLPP7, DARS2, FOXR2, EIF2B3, MRTFA, AKR1B15, MPG, CBLN4, SLC35D4, H2BC12, OTUD6B, MICALL2, CYP2A7, KIAA0319, NCOA7, SMCR8, ADAMTS5, TENM4, MDFI, NASP, SNAI2, HIKESHI, TMC8, SH2B1, COX7B2, LATS2, DNAAF11, ANKRD65, CDH24, ADGRA2, DCAF6, ZNF331, ANXA9, PAMR1, CIMIP2C, C5orf34, CAPN5, MYF5, TRPC6, MLST8, SLC1A2, HOXB13, LYPD5, CPSF3, CDC50B, THRB, FAM180A, ARMCX4, DTNB, CPSF4L, MOB3B, CHRNA6, SDC3, PRKCE, CCDC93, MIPOL1, RPL13, SHF, TRABD2B, EDARADD, C5orf58, NRL, MAGEC3, DGKZ, NRP2, LTB4R, HTR1E, PIKFYVE, TCHP, LDHAL6B, SRCAP, ZBTB7B, PIK3R1, PEX5, GRAMD1B, KCNS1, TMPRSS2, ZNF596, APP, GFI1, C20orf141, TLN1, DNASE1, TCEA1, ATP6V0D2, EZH1, ABI3BP, IL18RAP, PSME3IP1, ELK4, MALRD1, DNAJB13, THADA, TSHZ2, TMEM101, RASL11A, HS3ST4, MBIP, OLIG3, C11orf24, BNC1, TNS4, CBLN3, CKB, ATXN1, RSPH6A, EVL, CSK, SBK2, PRPSAP2, KRT33B, BPGM, GPBP1, CIMAP1D, ZNF208, ACBD5, TMEM74B, GDI2, ZFP30, HK3, GAPDH, ATXN7L3B, MTR, MPP7, CLEC12A, PPP2R5A, SMPD3, SYBU, CAPS2, CHIA, PRDM5, PPM1D, PRAMEF11, HMGCS1, SNTG1, DFFA, LHX6, FGF12, XRCC4, CDC50A, TMCC1, STK32B, NAA15, DUOX2, CALM1, BST1, TRAF3IP3, CCDC196, TRNT1, SLX4, PAPPA2, LMNB1, DCLK3, FGF5, H1-2, CDK15, CPSF6, PNPLA8, RUNX1, ZNF396, RHOBTB3, KCNC2, ZNF667, ATL1, LIME1, FDX1, CST9L, CRELD1, RBP4, TMEM119, BIN2, DKK2, GSX1, KIF22, CCKAR, KCNIP4, MARCHF4, JDP2, FFAR3, SAYSD1, MAB21L1, RBM47, VPS35L, AQP9, NDRG2, KMT5C, CRYAB, SV2B, ETV2, BEST1, WDR64, ESRP1, C1QL3, ISLR2, SEC23B, TRMT6, CBX4, RXFP3, PDZRN4, NBPF3, PKD2L1, CX3CL1, ARHGAP36, PNMA2, DLC1, ZNF267, RSPO1, CSNK2A2IP, GRP, ARID4A, ARHGAP31, ANXA6, ETFDH, CLDN15, UNC79, MYO18A, OR4A5, KYNU, PPFIA1, CHRM1, HEXIM1, KIF27, ATP1A2, SLC52A2, STOX2, KCNB2, KIAA0040, PLVAP, CFH, RELL2, NRDC, SIGLEC7, TCF23, MCTP1, HTATSF1, GRHL2, TAB3, AMELY, C19orf18, MEGF10, EREG, BROX, OSCAR, SPATA2, TLR2, ATG5, COX7A2L, CHAT, BMI1, RPS6, RASGRP3, APBB2, ARL1, HOPX, ZNF568, TULP4, KIRREL1, DCAF11, NBL1, DLG2, PRR15, TCF12, OSBPL10, ARHGDIG, FOXD2, TRPV2, LAMB3, RIMS1, SMIM12, CHRNA9, NR4A1, FGF4, ZNF184, TRARG1, PSPH, ATP6V0C, ZIC1, TUBA3C, ZC3H7B, UBC, CACNB4, HRH2, FCGR3B, CELF2, BCL11B, INSYN2B, ZDHHC11, MN1, ATPSCKMT, PAPOLA, TCIRG1, ADIPOR1, GPATCH4, GAREM2, MCM7, ATP13A3, GPHB5, CIT, RPL10L, MYLK, ZBTB12, CD36, YBX1, CRMP1, COL6A5, SFRP4, ENPEP, PLRG1, LSR, ZNF610, SEPTIN9, SLC22A1, RNASE7, SLC16A7, C5orf63, PTGS2, GATA3, PEX12, DAG1, TNFSF14, PATZ1, TRIM9, VPS37A, NECTIN1, ST3GAL4, ADRB3, SLC6A5, ASPHD2, TMEM98, MRPS12, AGL, PRDM11, PFN4, TUBGCP6, APCS, ZIC3, UTP18, SLC17A2, DPYSL2, PRSS54, ESRRB, B3GAT1, GFOD1, ZNF226, STING1, CLEC4D, PTPRE, ZNF845, LRRTM2, ST13, ZNF705B, SKIDA1, ANK2, TBP, C1QTNF1, PDZD4, MED12, ERCC6L, NBAS, GPR37, ZNF202, HELT, RACK1, ZFP14, POT1, SOX9, DTNBP1, TRIM7, NOX4, MCPH1, ZNF567, CYB561, RPS6KL1, NBPF11, PCGF3, FSD1L, RIPOR2, LRTM2, RAB40C, BIRC7, CXCL14, MRGPRX4, SS18L1, RUNDC3A, PINLYP, LYL1, GRIK1, PPP6R3, PTGES3, EIF2AK3, KANSL2, ZNF479, PDE1C, RAPGEF3, ZWILCH, CSNK1G2, CATSPERQ, NTN4, CRHBP, ZNF3, SUFU, FAABTP, LTAP1, PRKCSH, FOXO4, VAMP2, CCDC106, KIF24, HIPK3, SYNGR1, SLC22A16, MATN2, DIPK2A, WDR24, CYFIP1, RPL26L1, BTBD7, G3BP2, GLRA1, SAMHD1, MYG1, PRKD2, NCAM2, EXOC3L2, CDH8, RIMBP2, RHOH, ENPP7, MEIS2, RAP1GAP2, PCF11, ANKZF1, TP53I11, MNDA, TOX3, SLC41A1, GNA13, ASGR1, TMEM45A, PDHA2, IKZF2, IGSF3, STIL, ZNF496, MS4A12, LYSMD1, CGA, HELZ2, MEGF8, VRK2, RS1, NPIPB15, PDCL2, SNX13, MLF1, CCP110, ZEB2, ZNF639, PMS1, PEAR1, EXOC7, BRD9, WDPCP, SMCO4, FBXL5, SULF1, PNMA5, GJC1, SFXN3, CCK, SVIL, WNT2B, MMP28, ZNF175, GALNT13, KPNB1, NMNAT1, ADORA3, VPS72, NAV3, STRADA, OXR1, RWDD1, NIP7, ZNF691, CHD9, PTPN14, CCDC112, STX4, TXNRD1, ATF4, FOXJ3, NDUFS2, UBL3, TM2D2, PDGFRB, ABAT, KRCC1, MTHFD1L, TVP23B, TSC22D4, TEX101, SPON2, SDC1, PEG10, PLSCR5, ARL6, EIF4E1B, KCTD16, SESN2, FOXL2NB, NIN, PRSS3, DMRT1, HIP1R, HS3ST2, MFAP1, PGAP1, MAPKAPK3, CINP, FBXO8, DICER1, OSCP1, CHRM5, NPAP1, PCBP2, PFN1, PGAP6, PLAAT1, TMSB4Y, ARTN, SLC25A4, MYL4, S100A16, UBALD1, CHN2, DAPK1, MTHFS, SLA, PIK3R3, ZBTB7C, CLDN14, MAN2A1, CGB8, MSRA, GAGE12F, DHRS9, UGT3A1, PLEKHA2, ZNF100, HDAC9, H2AC6, RAB22A, LINGO1, HAS3, STK17A, NUDT10, GPATCH11, ARFIP1, CDK13, TAS1R3, CGB1, MAGEA11, ARSK, PRAMEF15, ST6GALNAC6, CARD11, CAPNS1, CCER1, C2CD4B, IFIT3, RBL1, AQP6, IGFBP5, SPHKAP, FBLN1, HIVEP2, GPR88, DYRK1A, VSIG10, ZIC4, LAT2, RPL8, BDKRB1, PPP1R7, ARHGAP39, ZNF174, MRPS21, GPT, PRKAR1A, AXIN1, CHRFAM7A, NAF1, RNF103, SH3BP4, XPNPEP2, KIF9, CLDN19, SPATA18, PBX1, BOC, FBXW7, MACF1, PTPN7, SPANXB1, USP28, ZFAT, COA6, TAF1C, PRUNE2, CIMAP1A, ACO1, CDH2, RNF138, C3orf49, UBE3C, TNXB, KBTBD12, ATG16L1, PNO1, RBKS, APOL3, SLC16A13, NPHS1, ZNF793, RALGAPA2, MDGA2, ZBED8, OTX2, OR51E2, OMG, LHX9, SLCO1B3, EFNA3, C1QTNF6, KLLN, ARHGEF7, IFIT5, PISD, PLS1, HYAL2, TLE4, PLEKHG5, PLD3, ENTREP3, FBXL7, PES1, HEPH, GSE1, LCE2B, MMP24-AS1-EDEM2, POTEE, SLTM, YWHAB, SEMA5B, ULK2, STK38, MREG, SEPTIN7, PPP4R4, CXCR4, RNASE3, CNTNAP3, SLC9A1, PJVK, FAM194C, LRRC49, ATP5MGL, COPS8, DGLUCY, BANP, ECD, NFKBIE, ADAM20, PHB1, ZNF260, KRT83, MGAT4C, BACH1, FAM13C, DPYS, EPB42, KLF4, KDM2A, TANGO2, RABGAP1L, FHIP1A, TBL1XR1, TMTC2, EFR3A, ABCC4, ZSCAN1, SH2D4A, C7orf57, TRMT10C, RIDA, COL16A1, TNPO1, NYX, HPN, PHF6, CCDC28B, SRSF7, THNSL2, CDH18, QRFPR, UCP2, ARL5B, PTH1R, CCDC141, ZC3H18, CEBPZOS, KLRD1, DDIT3, SACK1A, TEAD4, RXRA, HYLS1, TPSD1, CAPZB, WTIP, SMIM22, FBXO33, TMEM196, PKMYT1, FOXN3, FSD1, POLD1, NFKBIA, LRRN3, ZNF688, XPC, NLRP1, PSG3, PDE3B, COG5, GET1, RNF220, DCAF4L2, MLLT3, VAMP4, STXBP6, BEST4, LHX8, ENTPD7, ZNF799, ACTR6, ZNF83, AHCY, TFAP2A, SLC68A1, ZXDB, RBM23, RTL9, STRA6, CCSAP, TSSK6, VHLL, EIF4EBP3, RLBP1, SRD5A1, ZNF814, SEPTIN10, LTBP1, JMJD1C, SERPINA12, VSTM2A, CYP8B1, PPIG, ETAA1, HTR1B, ARID1A, POLR2H, MGAT1, PLAGL1, MAP2K5, EIF4E2, CDIP1, IQUB, PAX6, TFCP2, TMEM11, CUL5, SLC5A11, YWHAZ, NRTN, MAB21L3, GRIN2A, HPS6, PRKRA, RPGRIP1L, ADD2, TIMP3, SPX, SLC16A1, SULT1A2, MAP2K3, ISM1, ADCY7, SMAP2, RC3H2, SH3D19, PGK1, ZNF738, SLC6A15, KRABD5, C15orf62, ACP6, POLL, VWC2, WFIKKN1, CHI3L1, RAI14, KLHL33, PPME1, LRRN2, KIAA1217, CCDC172, FXYD5, CCDC7, H3Y1, STPG2, ATL2, ATL3, PRF1, TLR5, GLRA3, ATAD3C, TRHR, NOX3, GOLIM4, NEBL, WASF1, CCDC88C, EPS15, PPP1R42, GNL1, ASIC2, DUSP22, HYCC1, HIF3A
